Paper: PMC4054951
Source: Rummagene, which extracts columns of genes from supplementary tables. Genes are given as human symbols even where the study used another organism, and not in the table's order.

Column: scrt411.nxml--Gene_symbol
Caption: cell-matrix interactions, and proteases involved in degradation of the ECM and their inhibitors (Table **1**)  Differential expression analysis in primary human neonatal ADSCExtracellular matrix proteinsCollagens and ECM structural constituentsCOL1A1COL1A2COL3A1COL4A1COL4A2COL5A1COL5A2COL6A1COL6A2COL6A3COL7A1COL12A1COL16A1DCNFN1LUMBasement membrane constituentsLAMA2LAMB1LAMB2LAMC1Cell adhesion moleculesCell-matrix adhesionITGA5ITGA6ITGA7ITGB1ITGB5ECM proteases and protease inhibitorsMMP1TIMP1TIMP2TIMP3Non-muscle and muscle markersDESMYO1CMYLKMYH9MYL6
Genes (34): COL12A1, COL16A1, COL1A1, COL1A2, COL3A1, COL4A1, COL4A2, COL5A1, COL5A2, COL6A1, COL6A2, COL6A3, COL7A1, DCN, DES, FN1, ITGA5, ITGA6, ITGA7, ITGB1, ITGB5, LAMA2, LAMB1, LAMB2, LAMC1, LUM, MMP1, MYH9, MYL6, MYLK, MYO1C, TIMP1, TIMP2, TIMP3
